Paper: PMC4669118
Source: Rummagene, which extracts columns of genes from supplementary tables. Genes are given as human symbols even where the study used another organism, and not in the table's order.

Column: ppat.1005307.s012.docx-0-NCBI_gene
Caption: a final concentration of 10 nM of a mixture of 4 different siRNA oligonucleotides (**S3 Table**)  Oligonucleotides used for RNA interference.(DOCX)  Click here for additional data file
Genes (7): ARHGAP1, ARHGAP17, ARHGEF9, CD2AP, DOCK11, FGD1, IQGAP1
